Paper: PMC11377774 (part 3 of 9)
Source: Rummagene, which extracts columns of genes from supplementary tables. Genes are given as human symbols even where the study used another organism, and not in the table's order.

Column: 41467_2024_51767_MOESM5_ESM.xlsx-Endo-gene
Genes (1071): TCP1, SERBP1, IQCJ-SCHIP1, PITPNC1, MRTFB, NEURL1B, RRP12, ITGA5, SEMA6B, RAC1, PDLIM5, ID3, AVPR2, ABHD17A, GBP4, EPHA2, INHBB, ADAR, SYNJ2, CCDC85B, RDX, IL6ST, HDAC1, GMFG, CPD, NARF, SOX17, RGS3, ARL5B, SPHK1, BHLHE40, SOX18, IFIT3, GOLPH3, GUK1, CDC42SE1, GNAI2, TUBA4A, ADGRG1, BST2, FAM13C, FCGRT, HIP1, KIF19, NOS3, LPCAT2, ANKRD65, TSPAN15, RAPGEF5, CCL23, SERPINB1, SLCO4A1, EGLN2, RIGI, R3HDM4, ITPRID2, RHOC, SGK1, IRF1, PRPSAP1, SSH1, ABI3, DDX3Y, ADGRL4, GNS, HLA-DQA1, CLEC14A, TFPI, ANKRD10, IL1R1, KTN1, LRMDA, DUSP5, BTG1, PON2, GRPEL1, PRCP, NCKAP1, USHBP1, CNRIP1, PTBP3, HLX, PRKAR1B, NASP, VWF, RNF125, PLEKHA1, PNN, VAMP5, CTNNAL1, TOP1, UBE2W, TSPAN12, FABP4, MAPK1IP1L, IPO11, FRY, CPNE2, IFI27, TACC1, NDRG1, SELP, LY96, TBCD, STARD13, HBEGF, TRIB1, GIMAP4, TBC1D15, TMEM255B, PARVB, NANS, TSPAN14, TMSB10, MT-ND5, BRI3, NCOA7, MSRA, CAST, COX17, CAV1, LAP3, BIN3, ST6GALNAC3, GABARAPL2, ATP1A1, TGFB1, PLSCR1, CNTNAP3B, FSCN1, ARHGAP31, NOL4L, C1orf54, EXOC6, LSR, RBM4, EXOC3L2, PLSCR3, CASP4, ATP1B3, MTUS1, CD79B, TIFA, RASA4, GALNT18, TEAD4, FLT1, PSMB9, SRSF5, TSPAN13, COL15A1, EIF2S2, ACSL5, PTPRB, DAZAP2, CMIP, HLA-DOA, PTPN12, SPARCL1, APEX2, MAP1LC3B, SWAP70, STARD3, PHLDA1, EPB41L4A, SELE, SMG1, RAB3C, VSIR, EVA1C, TMEM70, PRXL2A, PNPLA2, GFOD2, ARPC5L, MIDN, LYL1, ITPKB, HDAC7, VGLL4, ZFAND5, STAT3, HHEX, SH3GLB1, VCAM1, CD34, ANKRD29, ASS1, ITGB4, CD69, IFITM2, JAG2, LMO2, NR1H2, FAM177A1, ZNFX1, BCL7B, ITGA6, ID1, CALML4, CAPN11, ARPC3, ANXA2R, ELOC, LIFR, HOXD1, HAPLN3, AP2S1, PPP1R13B, MYO6, COTL1, TRIR, CSF3, PLEC, THSD1, CSNK1D, CD74, GNAS, MET, RILPL2, LIMS2, RBM8A, TANC1, TNFRSF1B, ARHGEF1, RSRP1, PAK2, TNFRSF1A, CDC25B, EGLN3, VPS37B, TSPAN9, SPTLC2, LUZP1, LAPTM4B, TMEM273, LAMA5, RELL1, AFDN, ENY2, CARD8, BCL3, ELOVL1, PREX2, SPRY1, TRAPPC2B, EGR2, ADAMTS9, CSNK1A1, XAF1, HOXD9, ARL2, EFCAB14, PPP2R5A, CPNE8, GRB2, DNM2, ATN1, PXN, NOTCH1, SPNS2, PIK3C2A, DIPK2B, CPLX1, HSPD1, A4GALT, ADAM10, TMSB4X, DENND2D, ARHGDIA, SHE, GRAMD1A, PKP4, CFL1, FRMD3, CAPZA2, PDE2A, IVNS1ABP, MT-ND6, TMEM109, SLAMF1, UBE2D3, LRATD2, MLKL, SAT1, RAMP2, MEOX1, ARL15, OAS3, HINT1, CDKN1A, PPP2R5B, RAB5C, HLA-DQB1, SYNE2, OLFM1, FOSL2, SCARF1, ELK3, EGR3, PLEKHB2, TAMALIN, FMNL3, RASIP1, HSPA12B, SUN1, FGD5, MIER2, TESC, GPR4, HLA-DMA, FOXP1, CEMIP2, HOXD8, PHACTR2, IL4R, NRP1, ARHGAP29, TMEM88, ORAI1, KIFC3, PABPC1, LGALS9, YPEL2, NAA10, NUDT14, ARHGAP23, GTF2H1, ST6GAL1, RBKS, AP1S2, ARRDC1, CCDC178, RALGAPA2, ARHGDIB, ROBO4, CCM2L, GIMAP1, TNS2, NPC2, TMTC1, CALM1, SULT1C4, DDX60L, MRPL33, MAP3K13, RELB, MACF1, ENPP2, CARD16, PRMT1, HIPK3, LHX6, FLOT1, TAGLN2, B2M, TXNIP, THBD, WWTR1, SEC14L1, TSC22D1, CAVIN2, ITPR1, SERINC3, MARCKSL1, JMJD1C, UACA, F2R, ELMO1, HSPH1, CHIC2, ILF2, SNRK, NPR1, EMCN, BTN3A2, ADRB2, STARD3NL, OASL, EFNB2, JAM2, FAM110D, PTP4A3, CRACDL, NOP10, CDK2, SULF2, CCDC69, IFI44L, ADAM15, IFNAR1, MAST4, C2CD4B, PDLIM1, ERG, BCL6B, CYTH1, IL3RA, MYL12B, CRACR2B, GPIHBP1, CCT6A, APOLD1, CAVIN1, UPP1, ACTR2, UTP11, STARD7, DYSF, RIT1, APLNR, RAB11A, RCAN1, EPHA4, ODC1, TSPAN18, FAM174A, CPVL, EGFL7, PGM2, NOSTRIN, BCAP31, ARHGAP26, GPRC5B, TPST2, EIF1, PIM3, RGL2, DOCK6, UBD, TINAGL1, KRAS, ASAP1, GATA2, CETP, SLCO2A1, NXT1, CLEC2B, FABP5, TAOK2, SMARCA5, FGD4, HNRNPA2B1, NFKB2, ICAM1, CCRL2, GNB4, CSRP2, BRD2, POLE4, ETS2, TCF4, CRIM1, CRYBG3, TRAF4, SEC11C, S100A16, CDK17, SRSF4, FAM114A2, PLEKHG1, HSPB1, RELA, STING1, NUAK1, CLDN5, CH25H, H2AZ1, STC1, TMEM123, TNFRSF4, MYCT1, CALCRL, CCDC68, SLC44A2, IFITM1, CYBC1, MYH9, PARP14, SP100, PLCB1, TICAM1, RAMP3, KITLG, CASP1, TRIM47, HSPA1A, ZNF267, NEDD4, LIMK2, PTPRM, ATOX1, ERVK3-1, BTNL9, ACTN4, MAGI1, ASGR1, GPR68, SEMA3F, CHMP3, MBNL1, TNFRSF10D, OAS2, CASKIN2, UCK2, MEF2C, RESF1, EHD4, PLAAT3, PODXL, CDC42EP3, PTMA, ECSCR, DIAPH1, SNRPB, NUFIP2, MYO1E, ICAM2, TNFAIP1, BACE2, GIMAP6, OCIAD2, GJA1, CLIC1, SELENOW, MPZL2, MFNG, ARGLU1, ETS1, SELENOH, SHANK3, NHERF2, CD2AP, TNFAIP3, RHOJ, FZD4, TUBB6, ISG15, PML, CNKSR3, DDX3X, CCNL1, ITGA1, UBTD1, PKN3, CRBN, YBX3, NAA38, SCARB1, AHR, ELF1, SMAD1, GFOD1, PLK2, FNBP1L, IQGAP1, SYNGR2, DUSP6, SLC25A39, IL33, GNG10, ARHGEF15, GNAQ, TM4SF18, TAF15, SH2B2, RAB10, HLA-DRA, SPCS3, RIN2, DNTTIP2, RBMS2, HLA-DMB, CDC42BPB, THSD7A, PRXL2B, ITPKC, RAP1B, ERF, FAM219A, SHISA5, KCTD12, ASL, CEBPG, RGCC, VWA1, PNP, FAR2, CLIC2, INPP1, FOSL1, SLC3A2, ABCG1, CTHRC1, PPP1R10, PTTG1IP, ACKR1, CHMP5, ESAM, HEG1, STAB1, PXDN, FAM43A, SBNO2, MEOX2, AFAP1, SLC16A3, PPP4C, LPCAT4, BCL2L1, SFPQ, F8, SP110, TMEM204, COL4A2, KDM6B, HMOX1, DEDD, CYTL1, MAT2A, UTRN, TGM2, FAM241A, SLC35G2, RPS19BP1, HLA-B, IFI44, SLFN5, HSPG2, DNAJB6, TMEM140, PAXX, SRP14, DOC2B, WARS1, NECTIN2, GIMAP7, LAMA3, VASP, FUS, PTPRK, ZMIZ1, NUDCD1, TLNRD1, NOLC1, MANSC1, EPHB4, C1orf21, PCDH1, ADRM1, STC2, DUSP23, SLC25A32, PSME2, RASSF1, SAMHD1, STK10, TPT1, NIBAN2, MCF2L, LRRC32, CDC37, CLDN15, TJP1, FGR, SHC1, PPFIBP1, SLC29A1, RPGR, IFI16, PCDH17, DDX39A, SPTBN1, RPS28, CD320, TMCC3, LRRC8C, ENG, EIF4G2, NKTR, RALB, MGST2, HYAL2, PALM2AKAP2, EIF2AK2, FLOT2, YWHAE, ELOVL7, TNFRSF14, ARHGAP18, KBTBD2, CARHSP1, GPR146, DNM3, NRROS, RB1, HID1, HSD17B11, GSTK1, CNN3, FZD6, PRKD2, FKBP1A, BAALC, IL18BP, TUBB4B, ARHGEF3, ABCG2, CD151, ITGA3, UBE2J1, SH3BP5, C21orf91, PLEKHO2, CHD1, HPCAL1, PDIA5, SERPINB6, NRP2, PEA15, FXYD5, FLI1, CRK, ARID4B, HLA-A, SH2B3, MRPL18, PTAFR, TPM4, B3GNT5, SPP1, NOCT, PPP1R16B, TXNDC12, HTATIP2, RAB27A, TRAPPC1, CEP68, ADIRF, TSPAN4, CDH5, TPD52L1, TRIM16, IL15, CYYR1, MMRN2, CD40, TCIM, RAB13, AOC3, BIRC3, SYNPO, PPP3CA, TSPAN7, SLC39A1, SRGN, MECOM, DLC1, ADGRF5, UGCG, TNIP2, NES, PLA1A, HNRNPF, TAP1, SOCS2, MAGOH, RASAL2, OTUD4, SET, CTSC, ARHGEF12, PLVAP, INTS12, PPP1R9B, PLXND1, MAPK11, IL27RA, GNAI3, SMAGP, BAZ1A, TIPE1, GASK1B, WNK1, CCNY, PIK3C2B, PPP1R18, DDX21, TMC6, CFAP20, ARRB1, BNIP2, COL4A1, PCDH12, FRYL, RALGDS, PLXNA2, OSTF1, AGFG2, PECAM1, ZNF385D, WBP2, NBDY, BECN1, TEK, LRG1, MAP2K3, MYRIP, CTNND1, CFI, TGFBR2, NOTCH4, SNAP23, CX3CL1, SOX7, SIGIRR, IL6, IFITM3, ERBIN, PPFIA3, MCTP1, HLA-F, AFAP1L1, ABLIM3, TEAD2, DRAM2, CTSS, ENTPD1, LPAR6, DNAJA1, RIPOR1, AQP1, YES1, ADAMTS4, CMTM8, MCAM, STX11, TRNT1, MALL, MFAP3, LRRC70, LTF, SOCS3, B3GNT2, RNPS1, HIF1A, RNF138, RAPGEF2, IGFBP2, TMEM184B, MX1, FES, PDCD6, PLCB4, CTSH, H2AX, PIK3R3, LRRC1, ICA1, TMOD3, MGLL, LYST, RND1, PLCG2, HLA-E, NCK1, HNRNPA3, CD59, IFIH1, PPP1R11, MLLT6, BAG3, ARAP3, EFNA1, EMP1, ARID5A, PFDN2, MGAT4A, PMAIP1, CDC42EP2, PNPLA8, SPAG9, DOCK9, CTTNBP2NL, LYPLA1, HLA-DRB1, MLPH, SLC25A25, PRKAG2, YWHAH, ECE1, NSUN6, STRN4, CRIP2, RCN1, ACTN1, CD36, ADAMTS1, CD200, CLEC1A, LRRC8A, GNA14, ATP11C, ARL6IP1, LMCD1, ARL4A, LDB2, LRP5, GIMAP8, STOM, SELENON, TSPO, BCAM, TAPBP, NFKBIA, LGALS8, NR5A2, NOSIP, RNASE1, S1PR1, KIF9, ABLIM1, MCUR1, FLNB, LRRFIP1, RHOA, FOXF1, RBPMS, SERTAD1, MYO10, EGLN1, NOP53, SNAI1, BCR, EIF3I, KANK3, PICALM, GNG5, IFI6, PRKCH, MRPL17, YTHDF2, KLF7, JCAD, NRN1, NUCB1, YWHAB, SEMA6A, TPM3, CYSTM1, GIPC2, MSN, SYPL1, HSPE1, DDX5, INO80C, NEDD9, F11R, CD93, USP36, TMEM219, IFIT1, FEZ2, PSMB8, RBP7, HLA-DPA1, CAV2, SDCBP, TLL1, CLEC3B, ADM5, ATF4, DLL4, BCAR1, NMRK1, KLF2, GARRE1, KDR, GIMAP5, HLA-DPB1, HSPA8, NFKBID, TM4SF1, HLA-DRB5, SAV1, CHORDC1, HSPA2, PPM1F, RNF213, ADCY4, POMP, GIT1, RASGRP3, TACSTD2, MMRN1, CAMTA1, SNU13, RPS4Y1, GIMAP2, NDST1, RNF122, LY6E, ARF6, IL32, PEF1, FAM167B, HSP90AB1, C1orf115, RAI14, GNG11, CFLAR, SNCG, SLC2A3, CSF2RB, BMPR2, GSDMD, CSGALNACT1, STIM2, TNFSF10, ZNF467, TRIB2, SLC12A7, TACR1, DOCK4, GRB10, H3-3A, EPAS1, BAZ2B, RAPGEF3, GRN, CPXM2, RPS6KA2, A2M, TIE1, SNTB2, RPS6, TNFRSF10B, BCL10, VAMP3, IGFBP7, GBP2, CDC42, SASH1, CLIC4, DCHS1, TCN2, CCND3, RBM17, SHROOM4, MEF2A, PALMD, FAM107A, SHKBP1, MAP3K11, MYL12A, TES, HLA-C, ABCD4, ARPC1B, ASRGL1, CHD7, SVIP, SH2D3C, NPDC1, CD55, MYO5C, TNFRSF10A, CCL14, TOMM5, LEPROTL1, CYSLTR1

Column: 41467_2024_51767_MOESM5_ESM.xlsx-VSMC-gene
Genes (690): ANXA6, RGS6, CDS2, ARL3, COX5B, FBLIM1, CRIP1, PBXIP1, SLC25A5, TEAD2, MAP1B, IQGAP1, ARHGAP1, PABIR1, NR4A3, ID4, GUCY1A1, SUSD2, ENTPD3, MAP3K7CL, ENAH, TPM4, NGF, CS, COBLL1, CHURC1, BCL2L1, NDRG2, NUDT4, EDIL3, MAPRE2, HOPX, SBSPON, EIF3L, PPM1L, RAP1A, EPAS1, IAH1, VASN, C1QTNF2, SOD3, TUBA1C, UNC45A, CSRP1, CNN1, SMTN, AKAP1, FADS3, CCDC102B, RABGAP1, MSRB3, CABIN1, PTK2, COX20, RPL39L, ZNF503, MGLL, ARHGEF7, SPARC, RNF152, JPH2, PSMC3, FKBP4, DTX3, SH3BGRL, AKAP6, RPL7, ATF3, MEF2C, ADAMTS1, CAVIN1, ADISSP, CKB, MYC, CBLN1, R3HCC1, MGST3, CHLSN, RPS26, SYNM, YBX3, HRH2, PGF, ARHGEF17, RTL8A, RPS14, CRISPLD2, VCL, SGCA, TINAGL1, ODC1, HSPA1A, FRY, RBPMS2, ARHGAP29, KCNAB1, LRRFIP1, PTEN, RPL3, CCNH, FRZB, PRPH, IRAG1, FBXO32, ZNF580, SLIT3, TMEM47, AK1, PPP1R12B, CHN1, CLMN, LURAP1L, RASL11A, CALM3, MT1E, B3GNT2, GPM6B, PPP1R15A, GPATCH4, NCOR1, PLN, PHB2, LENG9, MT-CO3, ECRG4, CCL2, HES4, ESD, CACNA1H, NDUFA12, FBXL13, GUCY1B1, EEF1A1, EDNRA, GUK1, PDLIM7, GNB4, IPO7, SLC7A2, OAZ2, ESAM, CSDC2, NBEAL1, C12orf75, MT-ATP8, ENTPD1, VIM, CH25H, PAWR, SORBS1, TLN1, COL4A1, RPL5, HSPB1, SYNPO2, OR51E1, CCND1, CORO1B, ELOB, SELENOM, MYL6, RAB20, FABP5, ANGPT2, PARM1, EGFLAM, ACTG2, COXFA4L2, CAV1, RBPMS, TMEM51, COX4I1, MT1G, ANGPT1, AVPR1A, ARHGAP10, KLF11, ACTB, APOLD1, GNAI1, KLHL23, NUTF2, NDUFS8, MT2A, LGI4, EOLA2, AGRN, COX4I2, ATP5F1B, SULT1E1, TP53I11, MAP2, PPP1R12A, CFL2, CAPZA2, ADAMTS9, MT1A, CYB5R3, HSPB8, HCFC1R1, GADD45G, ANAPC11, C12orf57, AXL, DNAJB9, ATP5F1A, TUBA1B, ZEB2, NDUFB2, UQCRQ, CISD3, CREM, CCDC107, STBD1, EMD, ACTR3, DES, CDH6, PPP1R1A, TPM2, MAP1LC3A, ZBTB38, ISYNA1, CCNI, PLCE1, FILIP1, RPS5, MEOX2, CNN2, NDUFS7, DHRS4, PDK4, ATP1B2, ABTB1, PTMS, LIN7A, BRK1, INPP4B, ITGA1, GDI1, UFSP2, ASB2, DNTTIP2, MYO1D, PLEKHG3, NGRN, EHD2, HRC, ILK, PLEKHO1, PLP2, ALDOA, TWSG1, ADIRF, RASL12, RHOA, MYH9, PDE5A, NET1, S100A4, ABCC9, SERTAD1, HACD1, PCSK7, IGFBP7, CYCS, RPL23A, MOCS1, BCL7B, PTP4A3, ELOC, HIGD1B, HSPB7, LGALSL, ALDH1B1, LMO4, CPE, NDUFA1, NOL3, FOSL2, TUBA1A, CAMK1, PABPC4, RBBP7, KCTD20, SURF1, NTRK3, ZNF141, CFL1, GLDN, MYOZ1, MYOM1, ZYX, RPL4, ATP5MC3, RASSF1, PPP1CB, RAB11B, OLFML2A, ANO1, FBXO3, NEURL1B, IGFBP5, NPY1R, WWP2, SLC25A3, NDUFB9, CCT3, ACTA2, DMD, ATP5ME, MTHFD2, DNAJC27, FHL1, ITIH3, A1BG, FOXS1, BAG1, MRPL24, ARHGEF10L, MAP4, PRXL2C, MT-CO1, COX7C, MYADM, SYTL2, KCNE4, MAP7D3, ADRA2A, MYH11, TTLL7, GADD45B, RGS16, MAPRE1, C1QTNF1, A2M, THBS1, MYO1C, UQCRH, FAU, COX6A1, CSRNP1, SLC6A9, UQCR11, FXYD1, IQCJ-SCHIP1, TEAD3, MEF2B, ADAP2, MICOS10, CSDE1, ARHGEF25, C11orf96, RAB31, ITIH5, COL18A1, NDUFB7, CCL8, SNTA1, MYL9, PNMA1, RPL14, CAP1, NDUFA13, DBNDD2, PMEPA1, PIP5K1B, RGS5, WDR1, MFGE8, SLC25A6, TUBB2A, RPS16, RPLP1, EGFL6, GYG1, EIF3D, ADAMTS4, KCNA5, KANK2, MT-CO2, NRIP2, PRKRA, SPEG, ANXA11, COX7B, GPI, ENPEP, LRP10, H1-0, C1orf198, DLC1, ADCY6, KCNJ8, NTF3, CADM1, PPDPF, RNF5, MSRB1, C8orf88, SUSD5, SELENOK, SEPTIN4, NT5DC2, NDUFB10, HEYL, MAP3K20, MT1X, RTL8C, SLMAP, AOPEP, FILIP1L, MYLK, PLAC9, SVIL, CASQ2, RAD23A, UBA2, LDB3, CD9, MSN, COL5A3, MAFF, PDE3A, RCAN2, LBH, COQ10B, AOC3, CCL19, HADH, FHL5, PRKG1, IL6R, FABP4, PTMA, SBDS, CDKN1A, LIMS2, CALM1, SYNE2, TUBB6, COX17, SEPHS2, SELENOW, NHERF1, LHFPL6, CAVIN3, DKK3, TBX2, SERPINI1, SORT1, CALD1, PDLIM5, CENPV, CDC42EP1, COX7A2L, PHPT1, DNAJB5, BCAM, RAB6B, FAT1, SORBS3, TOB1, PACSIN3, KIF5B, NAA10, NR2F2, LMNA, RPL15, NFIL3, RASSF3, RALY, GABRD, LRRC32, TNFRSF12A, TGFB1I1, CSRP2, MRPL32, DCTN2, PDGFRB, SMIM10, MAT2A, TESC, CCDC3, NIBAN1, ARPC2, EEF2, PPP1R14A, MRGPRF, TPM1, PDCL3, NRGN, LDOC1, EBF1, PALLD, VPS37B, ATP5F1D, MOB2, PLCB4, PCNP, MYOCD, SLC22A3, BMP5, TNC, ARID5B, KLF2, GPRC5C, TBC1D1, EIF3H, PHLDA2, YWHAZ, NR4A1, MCAM, CDK2AP2, UQCRC1, ARID5A, LDHB, DMPK, NREP, GPR20, TRPV2, TRIP6, COX7A2, SPARCL1, GPAT2, IL6, UBXN1, FLNA, KLF10, COX7A1, PHLDB2, KCNMB1, COX8A, MRPL33, ARHGAP17, DAAM2, ITGA7, ALKBH7, TAGLN, RSU1, WTIP, SORBS2, ITPK1, PKIG, NDUFS5, MPRIP, CKMT2, BBLN, H2AJ, ACTN1, ANGPTL4, CRIM1, ELL2, WFDC1, MALSU1, CAV2, CRIP2, TRPC6, RRAS, RASGRP2, FAM162B, OPTN, GLA, GJA4, CSPG4, MAGED2, HEY2, PDE1B, ISG15, EPS8, RHOC, RPL21, DYNLT1, COXFA4, ABHD2, SIVA1, LITAF, RERGL, HSPB2, ZFHX3, KIAA0040, ACTN4, LTBP1, PIN1, VDAC2, UQCRB, NFASC, SEPTIN7, YWHAH, UBR1, JAG1, CHMP4A, KCNMA1, BTG2, ATP2B4, ANP32B, PLEKHA4, EIF2S3, HSPA6, NOTCH3, RRAD, ATP1B3, MICOS13, COX6C, PEBP1, PIGA, RHOB, PHLDA1, YBX1, NEXN, MICAL1, TSSC4, PTPRG, CLIC4, CALM2, MAF1, CRYAB, TNS1, PCP4L1, PTPRK, TPPP3, RPL36AL, LPP, FARP1, LMOD1, RBKS, TMEM38B, MEF2D, DSTN, CYC1, ITGB1, FDFT1, AMIGO2, RCSD1, DYNLT3, MT1M, ARL6IP4, PLS3, CDK18, EEF1D, PABPC1, ATP5MG, EIF4A3, VASP, ZNF331, CD151, HSPB6, PFN1, CCT5, TGFBI, LGALS1, RPL37A, TIPE3, NTN4, FERMT2, PPP1R18, RAMP1, CRTC3, SMIM12, NDUFS6, PRUNE2, RERG, CAMTA1, SLC25A4, ROCK1, REM1, TSPAN2, ATP5MC2, ITGA8, DAPK3, COL4A2, EFHD1, BGN, SNCG, STK38L, PDGFA, AKAP12, SH3RF1, CAP2, MYO1B, CYSTM1, ACTC1, CAMK2G, CHCHD10, NR4A2, ACOT2, YWHAQ, ARPC5, PDLIM3, HSDL2

Column: 41467_2024_51767_MOESM5_ESM.xlsx-Lymph-gene
Genes (981): FSCN1, ADSS2, ZNF43, SFXN3, POLR1F, TMEM51, LRG1, PTGS1, PLA1A, CCND3, DCTPP1, C19orf53, SKAP2, MAPK3, HAPLN3, CDH23, GNL1, HHEX, CYYR1, SEC62, MFNG, TCN2, TRIB2, DUSP3, CCDC47, IFT43, FGR, SMYD2, SIRPA, PEA15, DLL4, GCOM1, NDRG1, CD320, NUDT14, SELENOT, ICA1, APP, GNG11, CTBS, GPRC5B, S100A10, PLIN5, LMBRD1, TMTC1, ASAP1, ACKR4, HMBOX1, RIPOR1, NDUFC2, FKBP1A, TIPE1, CFI, NTPCR, TNFRSF14, GRAP, ENG, ZMIZ1, GSTO1, POLE4, PARD6G, RNASEH2C, AFAP1L1, HID1, S100A16, TCEAL9, TMEM204, SMAD9, RFK, CSDE1, ELK3, MMRN2, LY96, NHERF2, TPD52L1, TMBIM6, CRIP2, NTS, FABP5, PTPRB, CCT6A, IQCK, LYL1, ECE1, RND1, COL8A1, STAB2, PIK3C2B, PPFIBP1, BORCS7, GYPC, FLRT2, PKHD1L1, ADAM15, GASK1B, HSPB1, TSPAN7, RBP1, NAA10, CMIP, GIMAP7, GFOD2, GPAT3, TMX4, ELOVL1, CCT5, LAMP1, COX17, PIEZO1, RNF11, SNCG, TMBIM4, PRKAR1B, CCDC85B, KDR, UQCR11, DOK5, PTPN14, REEP3, AP2A2, RENBP, LMO2, HSD17B12, SON, CARD6, TMBIM1, LIPA, LIMS2, TRAPPC6A, SEMA6A, CTNNB1, CAVIN2, PPP3CA, BMX, INO80C, FXYD5, DOC2B, TMEM35B, ELOC, SELP, EIF4A1, CTNNAL1, ORMDL1, MTLN, CCL21, SPHK1, CHST12, KLHL4, GADD45B, A4GALT, EPHB4, KLF2, SLC35B1, BACE2, CD24, PSMB8, HEG1, SLC3A2, PGM5, RTL8B, CTHRC1, TLR4, CASKIN2, KRTCAP2, CD74, PCDH17, HLA-C, CMTM6, FXYD2, ANXA2, POLR3GL, NTN1, PSMC5, ACKR1, VPS35L, DUSP2, ADRB2, TM2D3, PLCXD3, AQP1, NOTCH1, PARVB, GJA4, CCDC3, RHBDD2, HDAC1, POLR2L, FMOD, NDUFC1, HLA-B, AAMDC, RAC1, ARHGEF15, HMOX2, IFRD2, SHE, MRPS18C, FEZ2, ACTN1, ORMDL2, RHOJ, ANGPT2, TOMM7, BAG1, PDE1A, HRCT1, BNIP2, LRRC32, ANXA2R, UTRN, GADD45GIP1, EFNA1, EIF3K, NECTIN2, PTMA, YWHAH, MANSC1, MYL12B, ITPR1, MET, NOL7, MSN, NDRG4, RASIP1, LTAP1, LARP7, SERINC3, VGLL4, GDF3, IER3, SNCAIP, MRC1, GRPEL1, TNFRSF10D, PRKAR2A, SYPL1, DDX18, SNTB2, BLCAP, KIF9, TLL1, PRXL2A, PRSS23, LIMS1, PPP2R5B, DUSP5, TPD52L2, TMEM123, BCAR1, CTSA, PON2, MCL1, OCIAD2, CAP1, KLF4, PNPLA2, BAMBI, UBXN1, ARPC5L, ROBO4, CAPN2, SDCBP, TMEM100, TPM4, C2CD4B, BCAP31, SEMA3A, PCGF2, RASSF9, SERPINB1, EHD2, SHC1, NDUFS6, WFS1, AGRN, SYNM, ARL6IP1, SHANK3, YBX3, NUCB1, AKR1C1, CXCL2, CD151, CNN3, MGST2, CASK, RAMP3, SSB, TBX1, ATF6, STON2, MAP3K11, BCR, REXO2, MTIF3, MOB2, SH3BP2, KRT18, GFUS, MSMP, PERP, FAM174C, TSPAN9, CTSD, CLU, GCHFR, NDUFB3, SMDT1, NOL4L, ICAM2, DELE1, SNU13, PLVAP, CARHSP1, DEDD, MAF1, UFC1, MRPL57, CYTH2, BCAR3, HSD3B7, CNBP, TXNIP, RGL2, SMIM12, PSMB3, CDC26, UXT, MARCKSL1, CLIC2, EMP1, ADGRF5, DDIT4, MAPK7, KBTBD2, EMCN, ANXA5, ATP1B3, RPAIN, RTF2, IGFBP7, RPS28, ENSA, ITGA5, CRTAC1, S100A6, SLC39A1, APH1A, MACF1, NDUFAF3, ELF1, MAFB, MID1, ARHGAP23, SLC25A39, LUZP1, FLI1, MAP3K1, GLRB, TFPI, ARL4A, PTS, PA2G4, MPP7, DDX3Y, NRP2, SRGN, LAYN, DSP, ARHGAP29, ARHGDIA, PFDN4, STARD8, KANK3, RELN, ACAT1, ASRGL1, SVIP, GDPD5, CD59, LRRFIP1, UBE2G2, ADAMTS5, TSPAN18, SEMA6B, TAOK2, TNFRSF11A, CXCL3, SLC38A1, B2M, TGM2, ANO10, PLAAT4, HSPA2, GNAI2, NAA80, SLC41A3, IFITM2, PCBP1, LRATD1, GSDMD, CD14, CLDN5, TNS2, DOCK9, NXT1, EGLN3, TRAPPC3, TAL1, DKC1, DPM2, PTTG1IP, LRRC1, ZNF467, FLNC, PPP1R2, TMEM205, ESAM, IL18BP, SYNJ2, ACKR2, CAMTA1, MYL12A, PLSCR4, TIPE3, LRRC70, CDH5, SCAMP3, ATP6V0B, EBAG9, TNFAIP1, MRPL20, VWF, CTSZ, PIM3, SIGIRR, HS3ST1, UGP2, TOMM20, STAB1, ENDOD1, CAV2, TMEM141, RAB27A, TMEM70, ARLN, LEPR, DHODH, STING1, DYSF, ANKS1A, ALDH1A2, MMRN1, NOVA2, THBD, CDC42EP2, STARD3NL, GNAS, EDN1, IRX3, SNAPIN, OCIAD1, MKNK2, NUDT4, TC2N, ST6GAL1, ATP6V0E1, GLS, SRP9, PRKCZ, MAP4K2, TPST2, NDUFA8, YWHAB, SLC25A32, DPP4, SH2B3, EIF1AY, MPP1, DMTN, CRACR2B, ZNF706, CAV1, NFKBIA, AK2, RGS3, LYSMD2, GMFG, SRSF7, DKK3, RAB1B, PXN, CRIM1, SUN2, CFLAR, ENTPD1, EHD4, RAB11FIP5, FRMD4B, CAPNS1, NAXE, CLEC14A, DDX3X, SRPK1, WARS1, PODXL, STOM, DIPK2B, TPP1, COX6A1, IL7, MARCHF2, S1PR1, ST6GALNAC3, HOMER3, HADHB, RAPGEF5, MYH9, GIMAP1, RAP1A, DYNLL1, SMAD1, GIMAP6, SPTLC2, PISD, GBA2, TAGLN2, DLL1, TSPAN14, INPP1, TMOD1, FXYD6, GIMAP4, ADAMTS1, FDPS, CARD16, SNRK, RAB11A, ENOSF1, VDAC3, EFNB2, ATP5F1E, IFITM3, TXNDC12, HNRNPAB, MAGI1, ADCY4, RADIL, STX11, TEK, TXNRD2, SCARF1, GJA1, CD47, F8, TPT1, SLCO2A1, COMT, TUBA4A, FAM174B, TM4SF1, THBS4, HLA-E, APMAP, PYCR2, ATP11C, AP1S2, PDK4, ASGR1, ASS1, SCNN1B, TAX1BP3, DOCK6, AHNAK2, FOXP1, PSME1, GRAMD1A, PLA2G4A, GPR4, OTC, AIG1, SH3BGRL3, GNG5, HOXD9, TMEM120A, PDCL, SEMA3D, ANXA7, NTAN1, TMEM50B, NKTR, RAB11FIP1, TEAD2, TRIR, DTD1, ITGA9, TIMP1, GDF15, SCAND1, ROBO3, ADIRF, SH3GL1, GPR108, SLC44A2, TGFB1, MYCT1, NICOL1, BCL2L11, EXOC6, APOLD1, CALCRL, NAPRT, LYAR, CERS2, HTR2B, TNIP2, DUT, HSPG2, MDFIC, BCL3, NFATC1, EDNRB, EVA1C, ETFRF1, NAA38, PDIA5, ARL2, ODC1, INMT, LTC4S, STMN1, PLPP2, NOS3, PPM1F, ARRDC2, FLOT1, NNMT, RASSF1, ISYNA1, STX7, TSN, BHMT2, PIR, LYVE1, TACC1, TM9SF4, RHOD, NINJ1, TMSB10, RTL10, AGPAT2, ITM2B, PRELID1, SOX7, MALL, SERINC1, SLC9D1, AK4, TMEM219, VAMP5, ZDHHC24, DUSP23, CAVIN1, NOP53, TUBB6, LAPTM5, LYN, KCNN3, PDE2A, FLT4, SGK1, CALM1, BAIAP2, BBLN, EIF1, PLAAT3, CRBN, GADD45A, SELENON, DNASE1L3, TRIOBP, GUK1, SELENOW, RBM8A, RAB5C, LHX6, PDLIM1, ANXA3, MLLT6, CISD1, HLA-F, PAK2, CNKSR3, TJP1, TMEM140, TCEAL3, TM4SF18, DDX5, RNASEK, CTSC, GUSB, ACKR5, TSPO, VPS51, HEBP1, SCN3B, GIMAP8, HMGN3, SERPINB9, NOP10, MMP28, YES1, CPXM2, LRMDA, KCTD17, GABARAPL2, RASGRP3, TMEM9B, EGLN2, TMEM88, TNFSF10, BCAP29, IPO11, RAB6B, C2CD4C, SLC43A3, ACKR3, ZNHIT1, DNAJA1, CHSY1, GCNT1, PLEKHG1, CNIH4, WNK1, PRDX1, ARHGAP17, SLC41A1, RAI14, TEX264, TPM3, IL6ST, PCBD1, TFF3, TMEM109, MPZL2, MIDN, PPIG, PHYKPL, TSPAN5, ATP6V1F, TAMALIN, EDEM2, GPM6A, BCL2L1, HAGH, TSPAN4, PDLIM3, HES1, RNASE1, MAOB, PTGS2, GPR146, EWSR1, RPS4Y1, THEM6, DYNLRB1, PRCP, PALM2AKAP2, SBDS, CLEC3B, SOX18, HOXD8, ARAP3, KIF1C, SLURP2, FAM177A1, HINT1, AKR1C3, TCTN3, SIN3B, SERPINB6, CYP1B1, POLR2I, RHOC, ITPR2, SULF2, DAZAP2, PECAM1, HIPK2, ABCG1, EHD1, GIPC2, N4BP3, CYB5R3, PLK2, CCL14, PHACTR2, SPTAN1, MEF2C, SLC61A1, F11R, LIMK2, RPS6KA2, DNASE1L1, PSMA6, IL13RA1, FNIP2, PLLP, EIF2S2, NRN1, SNCA, SEC11C, MPRIP, PEF1, TUBB4B, DDX10, BTBD3, STARD3, SCOC, RAB8A, CD9, PLSCR1, U2AF1, F2RL3, CSGALNACT1, WSB1, NME2, APOL3, DHRS7, KTN1, TUSC2, GARRE1, SH2D3C, EGFL7, POLB, HLA-DRB1, PDE4B, FOXC1, NMI, LAP3, RAB11B, VAMP3, ACVRL1, PROCR, ITGB4, NPDC1, CYP4X1, TST, STC1, ITPRIP, DEGS2, FLNB, PDLIM4, SYNPO, SARAF, PLPP1, UNC5B, CD55, BCL6B, CDC37, FIS1, CASP4, ASL, RNF126, PROX1, KBTBD11, CEP68, TIE1, CASP1, RPS3, H3-3A, HPCAL1, CARD10, SMARCE1, PRPSAP1, GRN, LPCAT4, HLA-A, GATA2, SYNGR2, ADAM10, INSIG2, THSD1, IL33, PEPD, NOSIP, GIMAP5, ANAPC16, PLEC, GIT1, STK25, FZD6, TRAPPC4, HSPA12B, ZNRD2, SPR, PIK3C2A, HIF1A, PALMD, ECSCR, GABARAPL1, PTPRE, ERICH1, LEPROT, TGFBR2, TMEM273, FLOT2, ADRM1, TMSB4X, DHX30, ID1, INTS6, EMP2, HERC2, SLC24A1, MCFD2, WDR83OS, NAP1L4, CPNE8, TEAD4, SMNDC1, PAIP2, FBLIM1, DAD1, RASA4, THSD4, LDB2, LRP5, SQOR, RALGAPA2, ERG, BMPR2, TMEM255B, CCM2L, OAZ1, GLUL, CDH13, STXBP6, AMD1, DUSP1, PDGFA, LGALS9, HYAL1, DDX24, STARD7, GUCY1A1, BATF, PDCD6IP, SMAGP, TXNDC9, ZFYVE21, WWTR1, SPTBN1, LYRM1, HYAL2, RAB13, CDC25B, SEMA4C, JUP, TRIB3, PALM, PCBP2, CHRDL2, PNP, CCDC25, CHMP3, FAM43A, CEACAM1, ARPC1B, NPPC, TRIM56, RAMP2, SELENOH, ARRDC1, FYRD1, SDHB, PSME3, SRGAP3, GALNT18, NR2F2, CLDN10

Column: 41467_2024_51767_MOESM5_ESM.xlsx-cTEC-gene
Genes (973): LSM7, H4C3, APOBEC2, TPI1, TXNL1, SYK, NSMAF, C14orf132, AGPAT3, UQCRB, SLC25A36, HS3ST1, FBXW5, GCSAM, SAA1, PITHD1, SYTL1, DSG3, SFN, SPX, TSC2, YES1, ANP32A, ACO1, MSI2, H1-3, CLTCL1, PRSS8, PDRG1, RPS19, ATP11B, NUPR1, RPS14, CUX1, PFKP, DENR, STMN1, TIMM13, SLIT3, HMGN3, LY75, COL9A1, DNAJB6, PLP1, ZNF580, RREB1, PYCARD, RCL1, IP6K2, SMG6, PRPSAP2, TBCD, UBE2L3, S100A8, PKDCC, NT5DC1, MTR, RPL35, FAM107A, SPINT2, EGFLAM, BEND5, LNPEP, CDIN1, PSMA6, AK2, MAF, MYO10, ZNF711, PRKCZ, GPI, ALKBH7, RAB42, BEX4, KRT17, RPL32, BCKDHA, TSTD1, XPOT, ATP5PB, COX6B1, PEMT, PRXL2A, ALDH5A1, COL27A1, RIPOR3, UQCRH, KYAT1, TMEM11, PHPT1, RPS28, TLE5, SLC25A11, ISL1, ATP5F1D, SINHCAF, GAA, VPS13A, NNAT, ASCL1, RASEF, NEK7, MCRIP2, COX7A1, LPIN1, H3-3A, HLA-DRB5, SMDT1, ELL, MIMS1, ANKFY1, ALDH2, ROBO2, LAMTOR3, FAHD1, SLIRP, CES1, CBFA2T3, ATP5IF1, MST1, CORO2A, GMDS, CNOT6L, RPL13A, FBXO44, ACY1, CTNNBIP1, RPS8, PPP1CB, TENM3, NKAIN4, DCBLD2, EYA2, FHL2, PPCDC, LSM2, RPL35A, ATOX1, INPP1, NDE1, SKP1, CCL19, RAB25, AGPAT5, CD3D, RPL12, CNTNAP2, RGS17, WDR1, CLIC3, TMEM141, RPLP1, RIPK4, PRDX5, ROGDI, TRAK1, OGA, ATP5MC3, RRAGD, CISH, ANKRD22, KHDRBS3, BCHE, RPL26, MAPK6, TP53I3, CAND1, KIF12, NRP2, GGA1, EIF3K, ZNF292, IRF2BP2, ADK, DDT, SHD, KLC3, DNAJB4, TM7SF3, EEF1G, PEX2, SLCO5A1, DIP2B, SLC22A23, MPI, PITRM1, SGCA, DUSP2, ASCL2, RPL17, UBA7, RPS24, P4HA1, HMG20B, AMZ2, SELENOH, RPP25L, D2HGDH, TIMM17B, HMGN1, SERBP1, ARHGAP42, SNN, NDUFA1, GPC4, FGF11, CACNB4, COX8A, IRX6, H1-2, NDUFA5, MTUS1, COX5B, SLC25A5, BNIP3L, GPC1, SLC25A22, H2BC12, RPL7, AFAP1L2, C4B, CCDC186, ELOA, PLXDC1, SMCO4, PRDX2, DDB2, KREMEN2, SLC2A4RG, NACA, ZNF750, LAGE3, COL4A5, ATP5MC2, PET100, TP53AIP1, STXBP6, SNRPD2, RANGAP1, OCIAD2, DSG2, COX7C, SMARCA4, FABP5, HOPX, RPS2, CALML3, ZNF581, CYP27A1, ARL6IP4, CDCA4, PGAM2, DPY30, IRS1, ATP1B1, RPS3, HK1, LNPK, PSAT1, SEC61G, HSBP1L1, PTTG1, PTP4A1, SMYD3, ALDH4A1, LIMCH1, CCL25, MAP3K14, HMGB1, HLA-DQA1, GJB6, TM7SF2, PRPS2, CDCA7L, SLC46A1, HLA-DRA, VAMP8, HEY1, VDAC2, RPL30, KREMEN1, ENO1, ODC1, TRAPPC2L, GSTM1, GTPBP8, CCDC28B, ZNRF1, CLK4, C14orf93, PLEK2, TMEM69, RPL6, DYSF, SUMO2, CCDC106, LRIG3, ENPP3, ALDOC, MCCC2, FBXW7, TYK2, RPL15, PLD2, PFN1, AQP3, RPL38, HNRNPA1, SFXN1, ADGRG6, ATP5PF, FAM163A, GPCPD1, TMEM192, HDIP1, APBA3, TGFBI, KRT19, ZNF608, MRPS33, NUCLEOLIN, IMMP1L, SNCA, PEG10, WDR59, THY1, PLEKHF2, GAPDH, GYS1, CLSTN1, ATP5ME, CDC50B, CXXC5, TMEM131L, NHSL3, GINS2, ANKRD33B, UBL5, RPS15A, ATP10B, MIF, PSMB11, FAM217B, UQCRC1, H3-3B, NXN, GALNT9, NDFIP2, RPS15, COX7A2, EIF3F, DDR1, COX6A1, SPIDR, RPL27, SF3B6, VPS35, PFN2, PELI1, PMAIP1, PARP1, C12orf56, RACK1, MED11, BEX2, BTBD3, MRPL14, DSC2, KIF26B, ATP6V0C, RPS18, RORA, KDM4B, PGK1, SRGAP3, TMEM63B, RPL11, STAG2, PIKFYVE, TMC8, TMEM258, COL17A1, GGA2, TRMT112, BMP7, SPINT1, RBBP8, EYA1, PLA2G12A, ADA, SLC2A1, PHF6, FAAH2, DIAPH2, EGFR, KRT5, FGGY, NINJ1, HMGB2, RPL41, TBC1D2B, HOMEZ, MUC3A, EYA4, TSC22D1, MTERF4, TXLNB, TBATA, RIC1, CBX1, WFDC2, SIX1, VCF1, COX6C, SRP14, MTSS1, TACC2, TP73, SLC6A8, CHST3, PPIA, TESC, AZIN1, SPOCK2, RCOR3, FGD4, GTF2I, CDKL5, CRABP2, CIRBP, RAB38, APLP2, PPDPF, VGLL4, AMOTL1, RPL37, SYNE4, MYL6B, CD8B, HPGD, NT5C2, UPF3B, COXFA4, PTPN1, ACOT13, UNG, ATP6V0E2, UQCRC2, SH3BP1, CRYZ, KLF5, IQGAP2, BASP1, NDUFS5, PAICS, EVA1A, TMEM68, GCHFR, ZFYVE21, SYNPO2, ANKRD11, UBFD1, PDGFA, DACT1, PATJ, MINK1, CCT8, RPL10A, PIK3IP1, TLE3, ETV1, TNFRSF19, CLTA, DUSP14, ANKRD37, LDHA, RAI2, DGLUCY, KLF10, GARIN5A, CCDC8, GGT1, SMAD5, SLC39A8, RIMOC1, LYPLA2, NDUFC1, TMA7, MRPS9, TRIM14, SRD5A1, CLEC1A, GLRX, RNF213, TIMM8A, ADPRS, SPG21, HDAC4, PDGFC, SOX15, TBC1D7, CYRIB, THAP8, DPCD, NEO1, PAFAH1B3, BCL11A, RPL5, HSD17B14, COL11A2, ATP6V1H, PEDS1, KCTD1, NIPSNAP1, CMTM8, MRPL57, SLC38A1, DUSP6, PAX1, RUBCNL, UQCR11, LPAR6, JPT2, RASSF6, ANKRD27, SLC9A3, GHRH, WWOX, ZFP36L1, PLAG1, MYO1C, NPNT, PLEKHJ1, FAS, HBS1L, LEO1, SNRPN, PMVK, CRIPTO, CSRP2, CAMK1D, CYP26B1, PRRG4, WIPI2, KLK8, HNRNPC, HIGD2A, GOLM1, LRRC17, ATP5MG, KRT14, ATP5MF, MDH1, IRF6, SNRPC, SNRPD3, ISCA2, POLR2L, LOC102724023, RPL24, RGS14, PFDN5, HSD17B8, METTL26, ATP5MJ, ARID1B, PSMA2, DGKZ, STAU2, DCP2, ASCC1, RPL3, RAB3A, FOXN1, CASTOR1, MGMT, DSE, RNMT, APBB2, TRIP6, ING2, DARS1, TNFRSF14, INSIG2, TRPM4, IFI30, DEGS1, IMP3, DYRK4, GNG11, ORC4, WASF2, PCMTD1, CLPX, NDUFA6, GPRC5C, PSMB1, HDAC1, DMKN, NET1, PTOV1, GTF2IRD1, PPP1R13L, KRT15, KLHL24, ROR2, RPS3A, RPSA, DNAL4, GALE, BNIP3, RGS12, TSPAN6, ROMO1, HRAS, CHD2, FHIT, PLOD2, TYW3, CADM1, ADGRG2, LMO3, BAIAP2, ATP5F1C, CA8, COA5, SDHAF3, PRSS16, RPS27, LAMA5, NPPC, SMIM1, OXCT1, ARHGAP5, GPHN, BCAS4, ZNF827, DEPTOR, GPLD1, FBXO2, SLC6A1, PDLIM1, DIPK1A, ETNK1, PASK, EDF1, SATB1, RPS21, COA1, TRIM29, EPCAM, P3H2, AKIP1, GSE1, TSC22D4, PIK3R1, RAB40C, FLRT3, UBE3A, SYNGR2, EPN3, UNC119, PDCD4, FNBP1L, CLIC6, STAP2, DBP, SCML1, HMGA1, ABRACL, KRT8, NPM1, BTF3, PKP4, LDHB, GABRA1, STXBP2, OARD1, FAM161A, NFKB1, CITED2, SIVA1, HAGH, RNF181, ELOB, RNF43, ANO9, CISD1, PTPN2, C20orf204, RPL37A, DMRT2, TPD52, PGF, TP63, LRRN3, COL9A3, QSER1, PAK1, FRMD4A, CCT4, PSIP1, PPME1, DSP, ARL4C, PRAP1, CHCHD10, TMC4, MTSS2, TMEM106C, SEMA4B, ECHDC2, HOOK2, GPT2, GSTO2, HMGCL, FAM162A, ZBED2, BLCAP, STARD10, ZNF33A, USP46, CSTB, RAC2, IFI27, PDXK, OST4, TOM1L1, PALS1, RPA3, DRC11, BTG2, AMT, ALDH7A1, ALCAM, HMGN2, RMP64, XPO1, IRS4, TMEM163, DLG5, OLA1, PSMB6, SUDS3, BLNK, CCND1, AFMID, PTPRF, OAS1, CD274, KRT18, IFI27L2, TYMS, IGSF3, TRAF2, DDIT4, PTMA, HLA-DQB1, CNTN4, ZSCAN18, METTL9, S100A14, ZNF655, RHOBTB3, RPS4X, FYB2, HLA-DQA2, ITM2C, PKP1, UBAC1, RPS29, MACROH2A2, TGIF2, NSMCE1, RPS25, DENND2B, KLK11, GALNT11, KLHL23, HIBCH, EPHA1, ZNF428, LGALS7B, PLTP, CLSTN3, HIF1A, TBC1D14, JCAD, ANK3, KIAA1217, FRMD1, SMAP1, MAST4, MBNL2, ALDOA, PLGRKT, PM20D2, MAPK4, ISYNA1, PPA2, CELF2, ENO3, PFKFB4, PKM, ACP5, KIAA1549, EDNRA, ACYP2, GJB2, ENOSF1, CNTFR, HSPB1, PIAS2, PNMA8B, PRKAA2, GNPDA1, PDK1, H2AC25, GRAMD2B, PTRHD1, BLOC1S4, BTNL9, RPL36, RSF1, RPS5, MTFP1, DZIP3, ZBTB25, CHD6, UQCR10, NDUFA3, NTNG1, SLCO2A1, SEM1, SMS, STOX1, CDH1, ARF5, HDHD5, YWHAE, WNK2, RPL29, COX5A, ATP5F1E, NIPA1, RPL18, POLR2G, HINT1, MOV10, ATF7IP2, PPP2R1A, HSPB8, MED21, MPZL2, APEX1, ITGA2, EFNA1, NEDD4L, SACK1B, MAML2, PLAAT4, RAD21, F11R, CEP78, UBB, UBA52, ANKZF1, SESN3, TFDP2, CKAP2, PDPN, NUBPL, SH3YL1, TMEM42, RPL34, SUSD6, TMEM254, COX4I1, NDUFB5, PERP, LMO7, MAT2B, CD2AP, LARGE2, BEX3, BANF1, ATP5MK, APOBEC3G, ATP5F1B, HILPDA, CCND2, PGAM1, PSMA7, RPS7, MEIS2, ANAPC16, RPL23, COX7B, PKP3, GABARAP, KCNIP3, SNX29, CTSV, SNRPF, NFE2L3, SESN1, RPL39, FRMD4B, GCSH, PNMA8A, DDX41, EFNB2, ETFB, SNX1, ACHE, AKR7A2, UQCRQ, EARS2, PSMB5, SUB1, MARCKS, SOBP, MTRFR, BLMH, PLPP2, CDH3, FADD, CHST15, CHLSN, CHD7, PKIA, RPL31, DYNLT2B, RPS27A, RAE1, ATL2, IGFBP2, PTK7, RPL28, MDK, MYO1D, ATXN7L3B, RPS9, IGF1R, VIPR2, RNASEK, PTPRK, PNCK, GAMT, ENAH, ARLN, TMEM107, HINT3, H2AC6, SCCPDH, TIMM8B, TBCA, JUP, RPL22, PPP4R2, ARHGAP24, SLC46A2, CDCA7, SUCO, PAX9, YEATS2, AK4, FN1, PPM1A, ZNF395, BCL7A, POLR1D, RPL7A
